Gene lists read by software from the paper's tables and supplementary files (Rummagene). Names were converted to human gene symbols, whatever the organism studied; row order is not kept.

Genes (1992): SEC22C, PIP5KL1, TLE1, RNF115, RGS7, DCTN5, ZC3H8, ERAP1, TPRA1, ISCA2, PTK2, IARS1, PABPC5, BMP10, SFR1, SEMA3G, NOP14, EXT2, SURF4, ACAT1, CLIP3, SRSF6, USP7, SGTB, INSM2, NCLN, RGS18, ANXA6, ACTR1B, ABCC8, AZI2, TAB2, PPP2R5B, SNX14, LNX2, FRY, TRIM38, CFAP44, SFT2D2, DNAH14, NOL6, ABHD17A, ASB2, DNAJB4, CNR2, WT1, COL19A1, GALNT1, CCND2, CNOT12, SCN1B, SLC45A2, CYP2B6, ZNF862, PRPF8, KL, SMAP1, ANKIB1, MBD5, TMEM200B, NRBF2, COQ10A, KRTCAP2, ZNF488, SUSD4, RPS7, CCDC70, GLA, ARHGAP21, MEF2D, SACS, DVL2, OXSR1, YY1, AMACR, HECTD3, CHD7, CD93, TMEM154, ZIC2, MED12L, CA1, PDHX, SLC7A10, COX5A, RIN2, SCAPER, PRKCB, SPINK4, TRA2A, POC5, CYB5D2, WNT4, KCNT1, AGO4, RNASEK, PRX, TYW2, PPIP5K2, GRAMD1B, CSTF1, PFN3, ZNF598, RNF121, SHH, OPRL1, GRAMD1A, CHORDC1, GUCA2B, THUMPD2, LRRC2, ARNT2, ERGIC2, USP43, MYH7B, TSLIG3C, WWC2, SLC22A8, ZNF311, RHBDD1, NDST3, TNFRSF13C, RDH12, PIK3R4, LRBA, GTF2H1, TBC1D15, PTGR3, CTNND2, ASCC3, ABCA3, VPS29, TNNI2, GPC2, CMTM2, SMAD1, CDH24, ST8SIA6, MOV10L1, GJB1, TMEM132A, AFAP1L2, SEC24B, PLEKHG4, MTA1, TMEM165, CAPZA1, COL4A2, XRCC2, CPSF1, CLDN1, THRB, SLC8B1, ST3GAL5, PAN3, PTPN1, SMARCA1, TIMM8A, GTPBP2, RAD17, CASP4, E2F7, RNASEH2A, RPRD1B, RAB3GAP1, OR6P1, AHCTF1, OTUB2, CRADD, MRC1, MDFIC, GRB10, LPAR1, HBEGF, KCNH2, TUBD1, PAPSS1, MRPL47, ATXN7L1, DCAF12, FGFR2, NOXO1, FBXL4, SMG1, TECPR2, YAF2, MAP4K1, DYSF, HOXB3, HDGF, SYNJ2BP, HDAC9, MOK, SLC35C1, AP2B1, NAF1, PAN2, ABCA4, SLC20A1, VPREB3, ATP1A1, CLDN6, TGIF1, METAP1, LRRC20, SPEF1, GIGYF1, GAPVD1, ENG, HAT1, IL2RB, ETV7, DHRS9, WDR25, SRSF3, SAP30BP, GLIS1, GTF2H5, MYOC, BST1, CDC42, RPL13, CUEDC1, GRM6, PRTFDC1, PLEKHH1, GPC1, POMT1, ACTL7B, PNPLA3, MAPRE3, SLC16A1, AVL9, ZDHHC13, CDKN2AIP, PGRMC2, SESTD1, PPP1CC, ATP2A3, QRSL1, RPTN, BRWD3, GGT6, MICALL1, LSM14B, BTBD2, PABPC4, KCTD2, COLGALT2, ELK3, THOC7, CCNH, ABITRAM, ATXN7L2, SDHAF2, ZNF526, DNAJC11, CWC15, SLC39A12, MSX2, PTS, MYLIP, WDPCP, EXOC5, ANXA7, SACK1E, PRODH2, SRSF9, ARHGDIB, PLAGL1, ACTL6A, APPL2, NOLC1, MDFI, NCF2, ACTR10, SNRPN, TMEM117, SUCLG2, GLE1, MINAR2, KCNJ3, DEFB127, NCAPD2, XKR5, EPB41L5, PPP1R18, UBE2A, CFAP221, PARP1, EXTL3, CRYM, RHOU, SLC6A3, TP73, FRMPD4, CD1C, PLA2G1B, GPHN, SSB, YTHDC1, MBD4, CEP89, CARHSP1, IMMT, ME3, PEX3, SERPINH1, CXCR2, IDH1, SPINT1, RSPH4A, HEATR5A, URM1, SGK3, UBQLN4, MTCL1, GAS2, KLHL28, DUSP10, RASA1, GABRA3, IGFBP5, EIF4B, IMP3, SYT8, PKLR, TRIM22, STXBP5, MEOX2, LEMD3, CHRM4, PPP1R3C, DCUN1D4, LHFPL1, RAB19, CDK18, VPS41, HIP1R, FBL, PAIP2B, CNN3, CYBRD1, NUAK2, ANKRD39, TFCP2L1, STIM1, DUOX2, HNRNPAB, RNF169, MAP3K10, TMEM88, CMSS1, KLHL3, DNM1L, PDHA1, COG5, CHST2, CNIH4, PPP1R2, WASF3, SYNE2, SGMS2, CEP170, ISYNA1, RPL32, MXD4, ANP32B, XRN2, VAX2, RBM4, MORF4L1, MFSD6, TMEM140, UPF3B, GNG13, SPIC, SLC1A3, RNF14, ZDHHC6, ALKBH5, POU1F1, EPOR, CNOT4, NHSL1, OLFM2, AOC2, RGN, PLAGL2, AASS, RAB3GAP2, GPR39, FOXJ2, ELOVL3, ELK4, TMED5, ANGEL1, MMD, KDM5C, BTNL9, MKKS, TMEM74B, ENGASE, HDLBP, CKM, RPL35, KPNA1, TBC1D4, FOLH1, ELAPOR1, YPEL5, SCYL2, NINJ2, NUMA1, BIN3, BPIFA3, RAB28, CHRNB4, MOV10, SERPINA1, PPP1R11, MCF2L2, SYTL1, PRR19, LDLRAD4, KCNIP4, HTT, SEC22A, STK36, CALML6, MT4, TBL2, C8A, SRP9, RBPJ, ISCA1, APOBR, MYO7A, SERPINF2, DGAT2L6, MTTP, GANC, RAD9B, NDUFB10, RPS21, TMEM120A, SIGLEC1, CXCL12, FLYWCH1, NDUFV3, GPR85, ARMC2, DNAJC15, MINAR1, TEAD2, HNRNPF, GCG, SORBS2, NR4A2, AKAP12, PSAT1, UPF1, MOXD1, DKK2, XIAP, MC1R, SYTL5, RAP2C, MRPS25, YIPF5, TRAPPC8, MTHFD1L, TLN2, FBXO40, RPS6KL1, SLC22A12, FAM53A, AP2A1, TPST1, TM9SF3, ADAM11, HSPBP1, RAB12, FBXO15, OXTR, ASNS, MED21, TSPYL4, TSTD1, FGFBP3, ZNF608, BOC, GPN3, LRFN4, GEMIN6, AAK1, EFTUD2, MAVS, SECISBP2, RNF25, SP110, KLC2, H3-3A, PDE3A, LYST, YTHDF2, CDK5RAP2, KLHL32, NPY1R, ZMYND15, ALPL, DUSP5, SEC16A, WLS, PEX5L, TNRC18, RNF114, ESYT3, ARHGEF11, MSRB2, DRC7, EMX1, CD8A, NFIC, SCN4B, RHOBTB2, MRPS11, NUDT1, CYB561D1, CDK16, PEA15, BEX4, DBP, KDM3A, TSHB, PPARGC1B, TMEM86B, CDK3, MFNG, SERF2, RAD18, XPNPEP3, SHD, NRCAM, HARBI1, RPL8, TBX6, WBP1L, MYO16, GRM3, VPS37A, RANGAP1, PLA2G4E, MNX1, CDC50A, LUZP1, NELL2, OPN4, FRMPD3, CFL1, SPIDR, FBXL5, MRAS, CD34, SLC6A15, PTGDS, PI16, VCP, PARD6A, ATCAY, DCAF6, ATP4A, FLT3LG, NIPA2, PAQR8, ZBTB4, CYP7A1, TERT, ACADVL, CDH15, RASGRF2, PRICKLE2, AKTIP, KIF5B, DCAF4, MAP7D3, PHF14, FBXW5, RCN2, DLAT, PSMC3IP, DOC2A, CD180, PITPNA, VPS72, GPR137B, BCL9L, SYN1, CFDP1, GPCPD1, OXGR1, SPATA16, RSBN1, KLHL5, SZRD1, KIF27, PHF11, SUN1, RPL27, GAMT, NAA60, PDSS1, LRRN1, CXCR3, GLRX5, FKBP4, GRM7, ESF1, CCDC141, DNAH10, RAB31, SCGB1A1, MATR3, CCN5, RBFOX2, ANO7, VAMP8, CNOT3, HTR1D, VRK3, TET3, RNF103, AXIN2, GEM, FBXO22, TTC21B, RPS6KA3, MOB3C, PLIN4, STX8, INCENP, VCF1, COMMD5, COX19, KIAA1217, DHH, KBTBD2, BCDIN3D, HUWE1, CYP4A11, CHCHD1, RRP1B, CCDC85B, MARCHF9, PHOSPHO1, SORT1, CD79A, SLC35F5, CNPY3, CFAP61, RIMS2, PRPF40B, MTG2, AMD1, TMEM139, STT3A, ZNF593, DCAF10, NFU1, MED14, CDO1, PALM3, TBC1D22A, PABPN1, ARRDC1, TNS1, ARFGEF1, ZC3H18, SSBP4, ZNF652, PTH2R, RASAL3, PATL2, PLAU, SLC33A2, APOA5, LMO7, DYRK1B, SLC17A9, LSM1, COL3A1, SUPT3H, FBXO31, VSTM2L, SAPCD2, EIF4H, TRPT1, NYNRIN, TIFAB, OSBPL8, FOXR1, GRIP2, BIK, SYNCRIP, TRIM46, GPBAR1, HMGCLL1, SF3B3, MTURN, XKRX, FUT2, MED9, CFAP53, PRKCSH, DOK4, KCP, FOXO4, NDUFS1, RILPL1, PLXDC2, UBE2O, SLC26A8, ZNF609, MASP1, HPS5, ESRRA, FUT5, HPS4, FBLN7, SREK1IP1, PINLYP, GSAP, BLMH, GPR183, LPL, RHCE, ALDH9A1, ATL1, FMN1, TOR1B, CCNI, NFKBIA, LURAP1L, IGFLR1, ZMYM6, TRAM2, ETV6, PURA, KDM4A, LRRC17, ZNF711, GAR1, UCP1, HPDL, NIPAL2, CRACDL, CRYGD, PLXNA3, UBOX5, HBS1L, INTS9, OCRL, ATP11C, GALNT10, FBXL16, WIPI2, SYNGR4, RMND1, MET, ATP10A, XRRA1, GYS1, PTAR1, SLC2A12, RBM14, SLC39A9, ELAVL2, CHST1, GLT6D1, ZCCHC9, SRPK2, B4GALNT3, WNK2, FUT7, CHMP6, HNRNPH2, RECQL4, RPS9, STK38, LDLR, LAMC1, MEOX1, SCLY, AFG2A, RIMS1, LANCL1, CSF2RB, OPHN1, RFX2, CALCOCO1, PDLIM4, G6PC2, SNX27, PELP1, PIANP, TBC1D2B, NEK11, PCGF2, SERPINA4, MSH2, SCRN1, CNKSR2, CNTRL, ZFAT, SCAF1, TGFBI, FGF9, HMGCR, COX18, HSDL2, ITIH5, USP15, SOX15, PARP11, SORL1, SPIN4, TGM1, ERH, ZMYND10, PARP16, CACNA1G, TANC2, KDELR2, JAZF1, DDX51, ATOSB, GABRG1, KCNN3, MAPK15, CHFR, NCCRP1, YTHDF1, NOVA1, ALB, PPP3CB, STRADA, DEFB124, GRAP2, GCNT7, GNL2, EFR3A, CASP7, KIF21A, SYCN, MAD1L1, FAM91A1, MAST1, SH3BP5L, SUSD5, RGS12, AMMECR1, PPME1, KDM5A, BPNT2, TXNDC9, EPC2, FKBP5, A2ML1, CAPZB, CREM, STK25, TBC1D19, POU2F1, BTBD17, LGALSL, STARD13, DES, VAPB, MMRN2, ABR, MTFMT, RTF1, SLC22A1, TMEM263, SEMA6C, HHEX, MED19, PTPN4, GFRA3, SACK1F, PNPLA2, SLC6A9, GPN2, TAPBPL, SLC25A39, UCHL1, IL2RG, TRAPPC5, TSPAN33, ANKHD1, AXL, GATAD1, MYH9, CHD8, PMEL, LMLN, ZSWIM4, ABCG1, SAMD11, LGI4, SPHKAP, DYNLL1, UVRAG, CBX8, HMGN2, GRK5, GDNF, BCL7C, TGM2, ZDHHC3, GCGR, SEC24D, MPP2, ROBO2, DNM2, AQP2, MAGI2, RAB8B, ARSB, GOLT1A, MAP2, TPM3, ARAP2, AADAT, IFT122, CAND1, DLX6, CSN3, GPSM3, ANKRD22, PXMP2, GATAD2A, ACSF3, EEA1, NRAS, P4HB, NFX1, VIL1, RALGPS2, SLC25A6, SLC35E1, GPR68, WDR12, ZBTB11, BEND3, REV1, MINK1, VPS37C, SLC34A2, EFNB2, RHO, HECTD1, UST, ANKRD17, NOSIP, NPM1, CACNG1, GPR12, CYP26B1, SYT6, SLC43A2, SH2B3, ZNF771, CSRP1, LRP3, OXR1, NPEPPS, KLF12, DNTTIP2, RGS14, ZNF219, FBRS, GPIHBP1, OLFM1, CHTF18, JOSD2, CBR4, MUTYH, CLTB, COG2, HRH3, PATZ1, SOBP, ABRA, GPX5, RPH3AL, TAC3, MAP3K3, SMCO2, DLG2, KRT5, CDC42EP4, MTX2, PAQR4, SAT1, TAOK3, HABP4, ZC3H14, EXO5, PRMT3, RPS15, TPPP, USP46, SLC1A1, RAB40B, SLC25A18, SPDEF, IQCF2, LIN9, DDX59, NFATC3, CHD5, HS3ST5, WFIKKN1, MORC3, UNC5B, LYN, IGSF1, CSF2, MROH1, KCNJ5, ARRDC2, HSPG2, DLGAP1, BRMS1L, USP35, UTP23, SLC22A4, CHST14, HGH1, VGLL4, LRRC1, IQCB1, EPB41L4B, IAH1, MTR, OPN1SW, SV2A, IGHMBP2, MAP6, RASD2, HAPLN3, L3MBTL3, FAM227B, ATG12, SLCO3A1, FHIP2A, TUB, PTGER1, GLI2, CCDC125, OARD1, CCDC149, CDC42EP3, CHST7, PCCA, ZC3H3, CNOT11, FAIM2, INO80E, SLC37A3, ARHGEF5, ZBTB20, ISY1, NUP43, FOXI1, TRPM1, FMO1, GRIK2, CAST, USP1, THOC5, PABIR1, TAAR5, UBE2N, CDKAL1, RYBP, PIGQ, AP3M1, BMS1, PPP1R8, SYNPO2, NET1, OAT, HDHD2, TNPO1, EXPH5, CNIH2, UNG, IQCC, TRIM54, MAD2L1BP, APOA2, ANKRD52, METTL24, FNDC8, SEC11C, KDM6A, STBD1, SMG7, NAP1L3, SGSM3, IL1A, IPO13, GPR6, UBE2Q1, COQ7, MAGI1, IFT54, ALDH7A1, INO80, CD164L2, THOC1, STK39, BCCIP, SSH2, DGAT1, IRAK4, TRH, TDG, FKBP1B, CC2D2A, RBM15B, CST8, MXD1, HSPA5, MOSPD1, ANKMY2, NPPC, LGALS2, KLF17, CRYBB3, MEGF8, NUBP2, PLEKHG1, LDAF1, PM20D1, CCDC174, TBX3, PTPN21, VWA8, SSNA1, SPPL3, EARS2, GDF11, DPM3, VAC14, PRKAR1B, LRRC24, NCR1, PARD6G, PALM, CBX7, GALK1, SLC39A4, FCRLB, ICOS, MECP2, HSP90B1, CYP2C18, PACS1, MEF2C, PSMD8, ANKRD9, SPCS3, EVL, RUNX1T1, OLFM4, CEP192, COPB2, KCNN4, LRRC49, DOK3, RANBP9, SMPD3, DPH5, SEMA4C, MN1, RBM19, RBM18, PEX11G, STK40, XPNPEP2, WWP2, SNF8, DEF6, RPL28, COX6A2, TUBE1, ADCY8, TDRP, RAB29, RNF41, MAG, PARN, TXLNB, MRPL27, PIK3CD, DNAJC25, LRRC46, RABL3, CYBB, ZNF574, LCN15, KCNMB3, SRD5A1, TRABD2A, ZNF800, SSC5D, TMSB10, PRRC2C, SIPA1L2, ARRDC4, NUBP1, CD72, RPLP0, TRIM65, ENC1, B4GALT7, RAPGEF1, TRARG1, LYPD6, SH3GLB2, HUNK, TAF13, MAP1S, TSC2, BEX5, AP1G1, ZYX, EXOC8, HSD17B12, HOXB2, BDKRB1, RBP1, TMEM130, PLEKHA8, MICU3, CAMK1D, SMC1B, PSMG3, TFF3, FLI1, OTUD5, TSHZ1, ZNHIT1, FXN, RHOA, BAG3, HAP1, OTUD3, APH1B, MAN1A1, FCHSD1, AGFG1, BEST4, PDE12, TCHP, HSD17B6, PVR, NADK, MYC, OPA3, TTLL1, TNIP1, TXNL4B, HCN2, IRF2BPL, LZTS1, EDN2, ERBB2, USP12, PHF20L1, GRIK5, KCTD15, SLC36A1, DDX28, CEP44, CHCHD5, CRYBA4, GAL3ST4, PRRC2A, DNAJC18, GAS2L1, CLPTM1, TM2D1, TMEM183A, PDE9A, TERF2, VCAN, CCT8L2, CDK19, SUV39H1, PLP2, CRY1, RAB3D, GLDC, DNAJA1, TMEM106A, PFDN6, TMPRSS5, CYP4F22, SGIP1, CD47, CPA1, ANGPT4, TMEM150B, UBE2G2, CLRN2, VTA1, DNAI4, PGM1, PTH2, YWHAH, CCNB1IP1, SLC35F6, DMRTA1, THRSP, CREB3L3, DYRK3, FGL1, BRMS1, NOTCH1, CTDSP2, DNAJC1, RNF13, IARS2, NEO1, KDM2A, SLC32A1, EDN1, CASP2, NME1, NDRG3, AQP3, PLEC, TRAPPC6B, SPATA6L, MAU2, CDH16, CYP51A1, PACSIN3, BCAT2, NSRP1, SFRP5, MNAT1, TSEN2, ING3, ALKBH1, GHDC, UBFD1, SLC6A17, POU2F2, PIKFYVE, ETS2, SPMIP10, ZC3HAV1, KPNA3, DCT, TMEM192, UTP15, TENT5A, SF1, AP4E1, BAZ2A, TMEM127, ASH2L, ASPNAT, MEIS1, RIN3, GAL3ST3, FOSL2, SYTL4, VAT1, MIPOL1, CTTN, FAU, UTRN, EXOC3L1, CIAO2B, BPTF, CLIC4, TRMT5, PANK2, RPS5, SDK2, TREH, ACTG1, ARHGAP24, HEBP2, HK2, NRROS, CHAC1, MBD1, FADD, ARRB2, GDAP1L1, GTF2I, EEF1D, MYL2, SLC9B1, AATF, AOC3, EIF2S2, TNKS2, GSDMC, SLCO2A1, KMT2A, HDAC7, KRT76, ZDHHC22, ELSPBP1, SLC6A20, VCPIP1, RNF214, ZNF697, TCF4, RUFY2, PDZK1IP1, CTTNBP2NL, TVP23B, VMA12, FDX1, DDA1, KCNA2, NTF4, ADCY9, TMUB1, DHX40, HSPA2, ADAMTS12, CD70, CFAP36, LDB3, CEPT1, NDUFS8, QSOX2, PIK3C3, LAT, XPOT, PADI2, PHC1, HDAC4, GJD2, FOXA3, PPM1N, CPSF7, RWDD3, EIF4E3, SPRY1, CLXN, SLC45A1, RNF40, ACO2, GOLPH3, MMP14, ALOXE3, SRSF5, HAUS6, ERG, COQ2, ZNF414, DERA, NTSR1, AP1B1, ZNF655, PDE6D, CISD2, OGDHL, MEX3C, NCOA7, ZNF507, HEXD, TIGD2, ICAM5, CD209, PRR12, DNAH9, GPR152, FKBP9, CHDH, ARV1, NXT2, TNFAIP8, SYPL1, PAX4, KLHL36, RXRG, USH1C, MANEA, RNF144B, ASB10, CDK2AP2, CCSER2, MAOA, DISP1, STPG2, DDX47, OAS2, ZC3H12B, TMEM40, SLC37A1, MYL1, KBTBD3, CLTC, AURKC, KIF17, KPNA6, NANOS2, COL1A1, PLA2G4F, TAF6, FANCD2, FRMD4B, NUB1, SLC1A2, HOXD3, OR5C1, CRHR2, LRRC38, RPL19, RNF11, SENP6, NMUR2, SSTR5, SEC61B, GHRL, PIGK, ARHGAP39, LINGO1, SH2D3C, GAB1, AOC1, RGS9BP, SNRPB2, PDPK1, H1-6, TMEM87B, MARK4, DNAJB9, P2RY11, B4GALT2, DHRS2, TMEM81, MYL6B, THBD, THEM4, NUDCD1, TMEM200A, ABHD2, GCFC2, COQ10B, ADAMTSL3, ZNF467, FZD5, RHBDF2, MRPL51, LMBRD1, WDR43, WWP1, SYVN1, PACSIN1, NDP, DHX57, FTO, FAM168A, LRRC34, PTPN13, CALCA, CLDN2, LAT2, SETD3, PNLDC1, ABCC2, LRIG3, CACTIN, ITPKA, ZNF648, ABHD15, NTM, CSNK1G2, PCDH1, GTF3C1, ZBTB5, MGAT4A, MLXIP, SUPV3L1, OSR1, VWA3A, PRR5L, ECE1, MAP3K11, ETFA, ZNF296, SEMA5A, SLC9A1, NUBPL, SPARCL1, GNB5, AKT1S1, SNX4, NODAL, USP4, CYP11A1, ZNF644, SHISA9, CCNG1, PPIL1, SLC35A1, MYO15A, BUB1, FAT1, SLC16A11, KCNJ8, TBPL1, CD86, IL17C, USP49, TNFRSF1B, RBP5, UNC119B, SNAP23, KLHL21, GULP1, OSTC, CUL1, ZNF597, SNTA1, MED20, SSBP2, IL17RB, XKR8, MAP4K3, UCK1, G3BP1, PPP6C, GALNT13, CSTF3, HTR3B, RPS10, PRSS36, PDE6G, ARPP19, WDFY3, ZNF575, ALDH18A1, IP6K1, CD2AP, VSTM5, DEPTOR, HYOU1, PSMF1, ZBTB7B, NRG2, GPR139, NUP54, RPP38, EPHB4, LPAR5, SDC1, DDB1, PLAA, TRMT6, MRPL14, PODNL1, BRAT1, KCNK6, HIBCH, KIF13B, SNX11, ITGA3, BAHD1, HECW2, ZDHHC1, UGCG, ALDH3A1, SLC11A2, CCL17, MPO, DPF1, SSR4, DUOX1, ALDH1A3, NXN, SIPA1L1, ZNF785, XRCC3, SIAE, RBP3, ZC2HC1C, RETSAT, SND1, OAS1, PROK1, MCTP2, AKAP1, LGALS9, VIT, SASH1, RALBP1, FAM217A, LRRC4, CCDC184, TAGLN2, MYL11, METTL16, TNFRSF13B, MXD3, SLC24A5, FBXO3, OGFOD3, TRIP12, SLC1A4, FBXO28, ACTB, DOC2B, STK10, UROS, CLEC7A, NFE2L1, SYNGR1, AKT2, ARID5A, EGFL6, SLC45A4, ARSL, LYRM1, MRO, SMARCD1, KLHL2, COL4A6, COPB1, HNRNPU, SH2D3A, MMP24, FRMD8, DKK3, SF3B4, WDR48, H2AZ2, LRRC41, MID1, HTR7, GPBP1, ABCF3, LLGL1, ZNF786, TRMT13, MSL3, LGR4, AGTPBP1, USPL1, RNF185, VPS28, SH3KBP1, PREPL, FAXC, FLII, IL17B, TNRC6A, ETNPPL, SLC22A14, RAB22A, TSC1, WDR45B, RSPH14, PLD2, KLK14, ASF1A, YTHDF3, EZR, GADD45B, NINL, GLO1, HIP1, PDZD11, PDSS2, NKAIN4, RGS3, GTF2IRD1, ACTA1, CCDC134, IL4R, CMIP, MAST3, MIDN, CACNG2, PRSS48, EXOC4, CMBL, CFAP57, MAP3K9, IQCE, FLYWCH2, NFKB1, SARM1, CABLES1, DCP1B, DKKL1, NIPAL3, NCS1, ACTR8, HGSNAT, DNMBP, NIM1K, ICE1, FBXW11, RCAN2, GAPDH, IL23A, ACADM, BTBD16, GK5, OCEL1, DRP2, DUSP18, ZNRD2, SLC67A1, TTLL10, AKNA, ANTXR2, TLE3, SRD5A3, HADH, NANOS3, ADAMTS5, SNX30, SMUG1, XPC, TP53RK, LSMEM2, JAM3, THY1, B3GALNT2, RPP30, VAMP7, XRN1, KCNK5, FKBP1A, ANAPC1, BICD2, NTMT2, ANAPC4, QKI, LYRM2, ZNF710, FAM53C, VPS45, LIN7B, AR, LEP, GPAT2, LY6H, FAM171A1, PPP1R27, XRCC4, DDX10, ID4, AP2S1, CHURC1, KLHL34, HNF4G, RPP14, EPHB6, KAT6B, VMA22, CD27, DNAI3, PMS2, RIC1, CCDC157, PRIM2, STAM, MOSPD2, ETS1, TMEM213, GFPT2, MYH7, MKRN2, MAGEB10, ZFYVE26, TNFSF14, CTF1, ANKS6, BUB3, SERPINA5, PRKDC, NAP1L5, ELP3, PUSL1, IRAK3, NHLH1, RND2, RAP1GAP2, ELOVL5, GATB, SLC25A48, C1QTNF7, ARL1, KLF11, SKI, TBP, RASL10A, CRKL, DACT2, CRIM1, NR1I3, LYRM7, PROM2, SLC18A1, NME9, ZPBP, NRSN1, GPATCH11, INS, FKBP15, SSPN, TAL2, IRF9, POLH, DHDDS, TLCD3A, TIAL1, MYL9, SERPINE2, SLC25A26, CSDE1, HEATR3, GOLGA5, CDC42BPA, LRRN3, SLC7A6, APEX2, NMRK1, RHNO1, BCL2L1, MAMLD1, SLC6A11, EGFLAM, CIMIP2A, UCP2, SDC4, ALDH5A1, UBIAD1, ECHS1, NFATC2IP, CNFN, PIM1, TXNDC16, CASP10, RBMX, NOS2, FLNA, PTRH1, TMEM242, WDR1, GRHL1, EPS8L1, TNFRSF25, STX1A, EAF1, ADAD2, HPRT1, ANKRD11, VWA3B, HIVEP2, RINT1, DUS4L, NBEAL1, ZNRF1, DENND4A, CCDC66, TARS1, CMTM6, LBR, STAG1, PCSK6, PHF20, DENND2B, CEP83, TOP3A, PIAS3
Column: 12917_2020_2635_MOESM2_ESM.xlsx-Uterus_-_healthy_samples-Supplemental_File_2_List_of_stably_expressed_genes_determined_for_canine_healthy_uterus

Paper: PMC7659137 (part 2 of 2)
